Paper: PMC10919263
Source: Rummagene, which extracts columns of genes from supplementary tables. Genes are given as human symbols even where the study used another organism, and not in the table's order.

Column: acd-35-362.nxml-Table_3-Gene; acd-35-362.nxml-Table_4-Gene
Genes (5): TMEFF1, SCG2, ACBD7, CAVIN2, COL6A2
